Paper: PMC5974168
Source: Rummagene, which extracts columns of genes from supplementary tables. Genes are given as human symbols even where the study used another organism, and not in the table's order.

Column: table_1.docx-0-Marker
Caption: Click here for additional data file
Genes (8): CCR7, CD14, CD19, CD28, CD4, CXCR3, FAS, IL2
